Gene lists read by software from the paper's tables and supplementary files (Rummagene). Names were converted to human gene symbols, whatever the organism studied; row order is not kept.

Genes (29): VEGFA, HTR7, IL1A, GRIN1, RELA, IL7R, F5, ADORA1, TGFB2, BRAF, CDK5, HTR2C, TOP2B, GRIN2A, RARB, TUBA1A, CACNA1B, CASP3, SRC, KCNMB1, RARG, HTR3A, GRIN2B, CCR5, IL6R, HTR1F, HTR1A, IFNAR2, PARP1
Column: pone.0045811.s002.doc-0-drug_A
Caption: overlaid onto a global molecular network developed from information contained in the IPA base (**table S1**)  Selected 46 drug-target genes (excel). The yellow highlight show the common genes affected by each combination of drugs.(DOC)  Click here for additional data file

Genes (25): PIK3CA, CDK5, IL1A, VEGFA, HTR1F, F5, HTR3A, CACNA1B, RARB, PRKCB, CASP3, ADORA1, SRC, GRIN1, TGFB2, PARP1, KCNMB1, HTR2C, IL7R, CCR5, HTR1A, BRAF, HTR7, TUBA1A, TOP2B
Column: pone.0045811.s002.doc-0-drug_B

Genes (29): CCR5, IFNAR1, BRAF, RARB, HTR3A, KCNMB1, HTR7, EGFR, CACNA1B, RELA, PIK3CA, IL1A, PARP1, SRC, VEGFA, IFNAR2, HTR1F, RARG, TOP2B, F5, HTR1A, CDK4, GRIN1, IL7R, TUBB3, IL6R, PRKCA, HTR2C, CDK5
Column: pone.0045811.s002.doc-0-drug_C

Genes (28): IL1A, EGFR, MAP2K2, CACNA1B, CDK4, CASP3, PARP1, F5, IL7R, IFNAR2, IL6R, PRKCA, RARB, RELA, HTR2C, TGFB2, CDK5, HTR7, PIK3CA, HTR1F, IFNAR1, HTR1A, VEGFA, CCR5, SRC, KCNMB1, HTR3A, TOP2B
Column: pone.0045811.s002.doc-0-drugAB

Genes (33): HTR3A, MAP2K2, BRAF, CSF2RB, SRC, HTR7, RARB, CDK4, RELA, VEGFA, CCR5, CASP3, F5, TGFB2, PARP1, GRIN2B, HTR1A, CDK5, GRIN1, IL6R, KCNMB1, IL1A, EGFR, IFNAR2, HTR2C, CACNA1B, IL7R, HTR1F, IFNAR1, TOP2B, ADORA1, GRIN2A, RARG
Column: pone.0045811.s002.doc-0-drugAC

Genes (19): VEGFA, F5, TOP2B, RAF1, SRC, CDK5, CCR5, HTR3A, RARB, HTR7, HTR1F, MAP2K1, IL1A, ADORA1, HTR2C, GRIN1, TGFB2, HTR1A, CACNA1B
Column: pone.0045811.s002.doc-0-drugBC

Genes (34): IL1B, CCR5, IFNAR1, RELA, GRIN2B, IL7R, GRIN2A, CACNA1B, GRIN1, TOP2B, VEGFA, HTR1A, F5, RAF1, PRKCA, CASP3, PIK3CA, HTR2C, RARB, PARP1, BRAF, EGFR, TGFB2, HTR7, KCNMB1, RARG, IL6R, IL1A, CDK5, CDK4, SRC, HTR1F, ADORA1, HTR3A
Column: pone.0045811.s002.doc-0-drugABC

Paper: PMC3458908
